Paper: PMC7565467
Source: Rummagene, which extracts columns of genes from supplementary tables. Genes are given as human symbols even where the study used another organism, and not in the table's order.

Column: cancers-12-02351.nxml--Ca
Caption: but in some cases, down-regulation, with both potentially leading to tumorigenesis and cancer progression (**Table 1**)  Altered expression of components of the Ca2+ signalling machinery during cancer. An increase or decrease in expression is indicated by the appropriate arrow. Each Ca2+ transporter is sub-categorised into store-operated Ca2+ channel (SOCE)/non-SOCE, transient receptor potential (TRP) channels, Ca2+ ATPases, and Ca2+ release channels. STIM, stromal interacting molecule; TRPV, TRP vanilloid; TRPM, TRP melastatinSOCE/non-SOCEOrai1Orai3STIM1STIM2TRP channelsTRPC1TRPC2TRPC6TRPM7TRPM8TRPV1TRPV2TRPV6Ca2+ ATPasePMCA2PMCA4SERCA2SERCA3Ca2+ release channelsIP3R-1IP3R-2IP3R-3
Genes (13): ATP2A2, ATP2A3, ATP2B2, ATP2B4, STIM1, STIM2, TRPC1, TRPC6, TRPM7, TRPM8, TRPV1, TRPV2, TRPV6
